Paper: PMC3020710
Gene lists read by software from the paper's tables and supplementary files (Rummagene). Names were converted to human gene symbols, whatever the organism studied; row order is not kept.

Column: supp_M110.170050_jbc.M110.170050-1.xls-Nanog-Unnamed_4
Caption: supplement data (.pdf, 270 KB)
Genes (725): PPME1 EPC1 LDB1 TUBA1B TIMM17B ELOC PEF1 L3MBTL2 C2CD3 POLE4 CXCR4 KLHL2 FLOT1 ERH HLF PKM ZKSCAN5 EIF4E1B DIXDC1 TUBB2B PDE6D TRPM7 PIF1 YPEL2 FBXO27 PER1 LNPEP KCNMB2 TVP23B LRRC2 DMRTA2 MRPL11 FLCN ADAP1 TIMP4 ZBTB2 TBL2 LEPROT IRAG2 WSB2 PPP2R2B SLITRK5 OTOP1 MAGEH1 SH3BP5L RPA2 FASTKD2 KLHL5 RRAS KDM3A CHID1 EIF4EBP1 APOC1 PHF20 FZD2 ORMDL2 WDR82 CPEB3 RAB9A IGF1 OSR2 CALM3 SAP30BP PLEKHG3 ABHD2 CCDC9 LIMK2 RALGPS2 CCNK CLYBL G6PC3 OAZ2 SMS HMGA2 BAZ2A RIOX2 VPS53 ERCC4 SRSF3 FERD3L WIPI2 FLRT3 ABLIM1 PCSK1 DBT DRC3 POLR2D HADH MLH3 SLC7A7 APOA2 LUZP1 TRIM66 MGAT1 PHKB RAB8B GSR KLHL12 CCDC106 TIGD2 RMI1 PPP6C FBXL4 CENPO ATP5MC2 NUP153 CCDC14 FASTKD4 NAPA SLC26A2 MBOAT7 FKBP1B CALCOCO2 FLI1 ACTRT2 PHF23 ACP6 TMEM39A SLC23A2 ST6GALNAC3 ATP6V1B1 H2BC14 EIF3L SFMBT2 PPP1R15B KIF23 VLDLR ULK1 TNFSF13 ENOPH1 FUT9 RAB3IP SERINC5 MKKS RAB4A NCK2 UFC1 B4GALT1 GCNT2 NAA38 ANKFY1 PTPN3 MTUS1 NUCKS1 USF1 SYPL2 TBC1D10B MRPL37 RAB19 SETD5 PPP2R5C YWHAB MAMDC4 DUSP1 FANCG SSTR2 RCN1 VGLL4 PDE1A RBBP7 USP49 NCOA4 DNAJC5 CCKAR FOLR1 TRMT10B FGB TOMM22 EIF3B NUMA1 PDE6A TFPT ESF1 GALNT1 PRKG2 GPR19 LPIN1 NRSN2 MIER1 TDP2 PLA2G6 AGPAT1 CHIC2 BCAT2 ARHGAP26 TLCD5 LCA5 ADGRA2 GPC6 ERAS ARHGEF18 PTH2R RPL18 TSPAN14 GPR83 RAB11FIP5 GSTA4 CACYBP ARHGAP1 GGA2 RFX4 TSHZ1 RMND5B SEPSECS ZBTB44 SLCO4C1 SPHK2 ZFC3H1 DCLK2 SMAD2 CLEC11A TCEAL8 MATN1 PSMB5 SERTAD3 SHC1 TCF3 UBB TLE3 SOCS3 COASY AGO1 WWC2 NUP54 PRAM1 DLL1 NDC1 ZBTB6 FBXL3 JAML TSPAN15 CDKN1B HEXIM1 NSUN6 MRAS UBXN6 MYL4 ARID4B AKAP3 OAS2 ZFYVE1 CBX5 FGF8 METTL8 THRA PLIN3 LDLRAD3 TMEM98 PAK4 KLHL26 MCTS1 CBX1 RCOR2 ICAM4 KCNJ8 FKBP5 GLG1 DYNLT2 RPL30 FZD8 LMBRD2 PDCL SCARB2 RAD23B CEMIP2 CHORDC1 TMEM60 AKT1S1 PMPCB TIMP1 PRR13 GRN EML4 RPS17 RPE COL4A2 ARMCX1 UPF2 SP1 MAT2B RBMX TRIM8 CTF1 EVX1 CASQ2 SLC15A1 TRIP10 R3HDM1 SLC2A9 GPSM2 EGLN1 EIF4H SBK1 EXT1 EPHX3 MTRF1L NDUFA9 SPIC SLC37A1 RAB20 ATN1 SDR9C7 SERTAD2 RNF182 MAML1 RPS19 RPL9 GLI2 ETF1 LRRTM3 ZFP37 TTC8 SLC13A2 KATNB1 CKS1B ANKRD34A ZC3H4 TTLL5 GMFG SLC39A14 ARL4A SH3YL1 NSL1 OBSL1 DLX6 DEK ST8SIA1 CDCA8 STC2 KBTBD12 SPA17 MAPK4 BAIAP2 MAX BACH1 CTSF YWHAZ HIP1R SNX10 STK35 PPHLN1 ELK1 DDIT3 BRCA1 RPL3 SLC41A1 LRRC28 CIC TLE6 PLEKHB2 PTCH1 ZBTB46 RB1 GRSF1 LPP HACL2 GNL3L PCCB EIF2AK3 CXXC1 MARK2 CDS2 XPO1 PCDHGC5 EREG BRIP1 PTGR3 MTF2 LHX1 HEATR1 FBXO7 PRPS1 TEX264 HK2 SLC37A3 HMGCR RANBP17 KIFC3 LMBR1 TUFT1 MYOF IRX2 HUWE1 ELK4 MTDH BCL7C MACO1 PXMP2 DGKZ MRPL15 GAD1 ZCRB1 SLC6A1 PTCH2 MZF1 IGF2BP2 SLC9A9 NUPR1 NECTIN3 ROR1 ARHGAP28 RNF4 NLK TMEM45A COPS7B PRR11 RPL22L1 NSMCE2 MDC1 METTL9 TLR3 ACSM4 FTSJ3 RBM4 KIF20B SPATS1 FANK1 ARID3B S1PR2 PIP4K2A KCMF1 CASP3 PSMC5 CLDN5 CELSR3 SLC35B4 LIAS YWHAG FBN2 PLCE1 HNRNPAB IDUA EIF2S2 COQ10A CKS2 NUP85 H1-5 HNRNPK PPM1B RPL15 MMP14 SLC27A1 GSK3A CPEB4 PIM1 TNPO1 SLBP KCNH7 AGTRAP NKAIN4 FBXO46 PPP1R1A HS2ST1 DEPTOR PAIP2B ACOT13 B4GALNT2 NBR1 UBAP2 MYL11 IDH2 NASP FLAD1 PARK7 ID1 PRICKLE3 MLXIP UFM1 SPAG7 TESK2 HECTD3 NOTUM TEAD4 TGIF2 HS3ST3B1 SNRPN SEC16A MLLT6 AVPI1 ZDHHC1 HESX1 SEMA5B NSUN4 MRPL52 SEL1L CANX PRIMPOL CDKAL1 RNF5 PDHA1 KMT5C DEDD2 IPO5 OSBP LRRC23 PARP1 LMX1B SLC1A3 CHRNA9 RXFP3 WIZ NOCT CNIH1 TCL1A PHACTR1 CDK5RAP2 GMFB SOX12 HS6ST2 DDIT4L EHBP1 BLVRB SLC25A36 DAPK1 WDR45 PLRG1 SLC12A4 F13B CCN1 MYH9 TMEM138 SFRP5 TCP11 GBP5 HNRNPA1 GMEB2 ACP3 SRI GFM2 STAC2 ENO1 GSX2 LBR TGDS ZDHHC15 PKIA TRIM36 NFATC2IP CDC42EP4 HDGFL2 BTF3L4 CAMK2N1 BPHL ZBTB5 OS9 LDHAL6B EIF1 MTFR1 FRS2 POLE MAP3K6 HNRNPUL1 RECQL5 COQ7 SF3B1 HMBOX1 PDCD7 NOP56 HNRNPL WDR19 ATP1A3 CST3 MED25 KHDRBS1 CRIPTO CNOT6 APH1A MARCKS DAXX ZRANB2 NQO1 USP4 PGA5 TANC1 ZFHX4 SLC19A3 HMG20A NEK3 CAPN7 GNA13 TBL1XR1 PPP1R3F SIRT6 PRCC OLFML2A IER3 ALDH1B1 CNOT10 ARIH1 ZDHHC17 KLF5 CDK16 SECISBP2 CRMP1 RPS23 MEIS2 CSRP2 GTF3A TMEM184B SFXN1 SLC25A27 HNRNPLL NKIRAS1 PLEKHF2 DCAF4 MED21 MIX23 DDAH1 SIAE COL18A1 RASGRP2 SAMD4B GPC4 HAUS1 RSRC2 FECH PHF12 SLC2A3 PORCN TFRC KPNB1 CSRNP1 MARS2 UHRF2 IRAK1 TCTN1 KNTC1 GNAI3 ITGB6 UBE2B TOMM40L MDH1B STAT4 ANKRD13A HOOK1 SFXN3 ZFP57 PSMD7 DSTYK ICAM5 KHSRP GIT2 UCHL1 GABARAP USPL1 RTCA TIAL1 ALG14 TBX20 KAT2A TM9SF4 SREBF2 SMCR8 DSG2 ACP1 APLP2 MYL6 FBXL19 TMEM160 TRIM32 RHOF ITGA9 ETFB XRCC6 MGRN1 NDUFB4 MYO1E TBC1D13 PPP1R14A TMEM87B HIC2 LSM12 EMC8 LRRC39 LEMD2 ATP6V0C ARL5B NKAIN3 UROD TRAF7 TCEA3 TUBB TACC1 PCDHGC4 TSPAN9 COMMD3 ANKMY2 RAI1 UBXN8 PCSK1N ZSWIM4 PACSIN2 ING4 ECHS1 ACKR3 BLCAP SCGB3A1 ZW10 SEC63 MED24 RIGI BLNK AKAP1 TOMM70 IVNS1ABP TPGS1 FUBP3 MAP6 NFE2L1 GJB5 RARG BMI1 RAPGEF1 ITGA1 ZBTB16 SAE1 SUMO3 GRAP2 POLR3GL PODXL AIMP1 SPINT2 ZMYND11 BNIP1 EZH1

Column: supp_M110.170050_jbc.M110.170050-1.xls-Common-Unnamed_6
Caption: supplement data (.pdf, 270 KB)
Genes (359): SOD2 MGAT4C PTMS RHOA CDH1 RLIM SORBS1 UBR5 VIM UBE2K PHF10 TTN EPC2 ETV1 PRDM14 HOXD13 TBXT PSMD11 SALL3 SEC62 MOV10 PIP4P2 LRRC40 SOX30 CIDEA FRAT2 UBL3 ISL1 KDM6A TRIM2 HHIP NAA50 HCK OGT LEFTY1 RBMXL2 CCDC43 HBEGF UMPS CBX7 SALL1 GPD2 ISLR2 USP53 FBXO15 PDPK1 ZIC3 RASAL2 GCLM STAMBPL1 SHF RBM14 DRAM2 RAX GAD2 VILL ALDH18A1 REST GMEB1 TMOD3 POU2F3 USP1 RACGAP1 THBS2 PLK3 POLA1 MCL1 MAPK15 NUDCD3 ZNF385A ARSA DIDO1 TPD52 BOC DNMT3A RTN3 FOXD3 GPA33 PAX6 HSF2 PCOLCE2 KIT RUSC2 NEFL IGFBP2 POLR1F YBX1 RHBDD2 ATF6 AKAP12 ANK3 SIAH1 JOSD1 POU5F1 DEDD ZC3HAV1 IFITM2 HAND1 TRA2A STT3B AHCY LMO4 CITED2 RPP25 LY75 TPM4 REEP3 CDS1 SATB1 NODAL UFD1 MYCN HOXD4 TM2D2 STMN2 SLC25A40 HNRNPDL TMEM131 PDLIM1 MRFAP1 CHD7 PNRC1 SLC5A11 HOXB13 REXO2 ALG11 ARL6IP6 PCYT1B IL6ST ARIH2 GJB3 SNX27 USP43 ZFP57 BTN2A2 SOX2 RAB4B INTS3 SSBP3 ACTN4 EHMT1 CBX3 ATRX NANP MCF2 LEFTY2 RIF1 FIG4 SIX4 EFNA1 B4GALNT3 ENAH MAP4K4 NR0B1 KAT6B CWF19L2 SPIN1 SFRP1 CPNE1 GRAMD1A ARF6 TENM4 MYBL2 ARHGEF12 FSTL1 AGFG1 HEXB EDNRB VCAN VEGFC HES1 ING1 EPN2 AGPAT4 SPRED1 CADM1 DDX6 SLC38A2 TASP1 SPRY2 DPPA4 DGKB DACT1 EPDR1 DST HMMR MREG HOXD3 USP48 RBBP7 SMG7 MRPL39 FGFBP1 ZIC2 VPREB3 RNASE4 RBBP5 IFNGR2 CD38 DYRK3 ITPK1 MRPL19 BNC2 ARHGAP12 NFIB ADIPOR2 FAM120C DNAJB6 SHISA2 PRPF40A CPT1A NANOG PANK1 AHNAK RPRM GJA1 TMPRSS11D ZIC5 BRD2 RBPJ ACVR2A SFRP4 TCTA KYAT3 H3C11 TRIM25 SLC5A1 COG3 SLC20A1 GTPBP1 DENND5A SRGAP3 JAM2 TP53 INPPL1 TTC23 SGK1 SLC7A3 IFITM1 AJUBA GNPNAT1 DCUN1D3 TMEM108 SAMM50 ZFP42 VANGL1 PHC1 CTNND1 VAV3 ERC1 STAG1 DYNC1LI1 EPHX2 CCDC38 RYBP ASXL1 ASNS PCNT BMP4 XRN2 MOAP1 LDHB MLLT10 ZFP36L1 USP10 SRSF11 MOBP EPAS1 ELMO1 NFATC3 AIRE RNF121 SALL4 PLA1A KCNK5 LRRN2 AARD ANP32E TBC1D9 RBM12 MSH6 SLC38A4 SPP1 KMT2C NUDT4 RALBP1 OTX2 MC5R LPAR6 NR6A1 MBD2 SLC25A51 VIT ADH7 PHLDA1 UBE2D3 H2BC14 ADD3 ABCG2 MTSS1 MTMR12 LYRM1 VDAC3 FGFR2 RPAP1 PTPN12 TJP2 FERMT2 WASF3 KAT7 HOXD12 PDGFC NIPBL GABPB2 UPP1 DBF4 PAWR PTPRD MBIP SH3BP4 GLRX2 ANP32A ATP5MG SLC9A2 LAMA1 DENND2C MAP2K6 PIGL AFG1L ZNF148 TRIM34 CAPNS1 EYA1 ELAVL2 STK38 DDX17 PPP1CB RERG RAI14 CEP55 UBE2H RBMX MBP PTEN PDHB GTSF1L NUDT3 SYNCRIP CEP112 KLF8 RAB30 GCNT2 MIB2 PTPN13 CMAS TRH MAPK9 LYPLA1 IGF2BP1

Column: supp_M110.170050_jbc.M110.170050-1.xls-Sall1-Unnamed_4
Caption: supplement data (.pdf, 270 KB)
Genes (86): NUDCD1 MME WDFY2 APPBP2 PICALM TIMM9 SPSB2 PHTF1 TIMELESS OPN3 ECT2 TRIM24 SMURF2 CD36 PRSS50 KDM4C CNTFR ZFP62 PTBP3 IDH1 PPIP5K1 NNT COBL TRIP12 CCDC66 TLE4 RBM26 WRAP53 ACBD4 GGPS1 RTN4 CHML PRSS16 MTNR1A TPPP3 PHIP FBXO36 DCBLD1 DDX3X SFTPD ZFP64 AFTPH CDCA7 DDX17 DUSP12 HMGN5 OMD REV3L KRI1 KLF6 CFL2 KBTBD2 NFRKB KLHL7 CMKLR2 TRIM33 ZWINT FBXL20 SATB2 RBPMS LRIG3 ZNF711 FGF2 LRP6 GRIA4 RTN1 SMC3 GNB5 EVX2 BNC1 COX18 YES1 PYM1 AHCTF1 EEF1A1 DGKA DNMT3L DDX59 ARID5B PIP4K2C ELOVL6 PARP14 NUP43 NPTX2 ZBTB41 SOX5
